Paper: PMC8630748
Gene lists read by software from the paper's tables and supplementary files (Rummagene). Names were converted to human gene symbols, whatever the organism studied; row order is not kept.

Column: fimmu-12-702661.nxml--Node
Caption: and IL6 and therefore potentially played an important role in the TF–target network ( **Table 3**)  The topological characteristic of top 30 nodes in the TF–target networkDLG2MMP9IL6PTGS2CXCR4SFRP2MMP1CXCL8SPP1XBP1PIM2IL1BETS1MMP3CYBBCD14FOXP3YBX1RGS1FCGR3ADCCPOU2AF1CSF3RGATA2PTPRCPIK3CGENPP2SELLPTPN22MAPT
Genes (30): FCGR3A, MMP3, CD14, PTPRC, XBP1, DCC, ENPP2, MAPT, RGS1, FOXP3, ETS1, PIM2, PIK3CG, MMP1, SFRP2, IL1B, CSF3R, CXCR4, PTPN22, CYBB, POU2AF1, YBX1, CXCL8, IL6, SELL, DLG2, PTGS2, MMP9, GATA2, SPP1

Column: Table_1.docx-3-PD_RA_Gene
Caption: GSE33774 and GSE106090 are shown in Table 1 . Sample characteristics are provided in **Supplementary Table 1**  Click here for additional data file
Genes (50): CD79A, SFRP4, CD38, FCGR2B, NCF4, C3, TNFRSF17, PIK3CG, IL6, RGS1, CD36, ST6GAL1, TGM2, CYBB, CCL18, CXCR4, CD27, DCC, PTPRC, CD14, CXCR1, MMP1, CCR1, PTGS2, MS4A1, SELL, SFRP2, PTPN22, POU2AF1, CXCL8, IRF4, MAPT, GPR65, ENPP2, XBP1, TREM1, AQP9, PIM2, CXCL1, C3AR1, MERTK, MMP9, FCGR3A, IL1B, FCGR2A, TLR4, CSF3R, DLG2, SPP1, MMP3
